Paper: PMC8224980
Gene lists read by software from the paper's tables and supplementary files (Rummagene). Names were converted to human gene symbols, whatever the organism studied; row order is not kept.

Column: pone.0251272.s009.xlsx-31x_PCNSL_RNA-seq-gene_short_name
Caption: per kilobase of exon per million mapped reads (FPKM) values were used for analyses (**S1 Appendix**)  (XLSX)  Click here for additional data file
Genes (203): ACTA2 ACTB ACTN4 ACTR10 ACTR2 ACTR3 ACTR3B ACTR5 ADAM10 ADAM11 ADAM12 ADAM15 ADAM17 ADAM18 ADAM19 ADAM2 ADAM20 ADAM21 ADAM22 ADAM23 ADAM28 ADAM29 ADAM30 ADAM33 ADAM7 ADAM8 ADAM9 ADAMTS1 ADAMTS10 ADAMTS12 ADAMTS13 ADAMTS14 ADAMTS15 ADAMTS16 ADAMTS17 ADAMTS18 ADAMTS19 ADAMTS2 ADAMTS20 ADAMTS3 ADAMTS4 ADAMTS5 ADAMTS6 ADAMTS7 ADAMTS8 ADAMTS9 CAPG CAPZA1 CDH1 CDH10 CDH11 CDH12 CDH13 CDH15 CDH16 CDH17 CDH18 CDH19 CDH2 CDH20 CDH22 CDH23 CDH24 CDH26 CDH3 CDH4 CDH5 CDH6 CDH7 CDH8 CDH9 CELSR1 CELSR2 CELSR3 CFL1 CFL2 CLSTN1 CLSTN2 CLSTN3 COL10A1 COL11A1 COL11A2 COL12A1 COL1A1 COL1A2 COL2A1 COL3A1 COL4A1 COL4A6 COL5A1 COL5A2 COL5A3 COL6A1 COL6A2 COL6A3 COL7A1 COL8A1 COL8A2 COL9A1 COL9A2 COL9A3 CORO1A CORO1C DBNL DCHS1 DCHS2 DES DSC1 DSC2 DSC3 DSG1 DSG2 DSG3 DSG4 ELN FAT2 FAT4 FBN1 FBN2 FBN3 FN1 FSCN1 GFAP ITGA1 ITGA10 ITGA11 ITGA2 ITGA2B ITGA3 ITGA4 ITGA5 ITGA6 ITGA7 ITGA8 ITGA9 ITGAD ITGAE ITGAL ITGAM ITGAV ITGAX ITGB1 ITGB2 ITGB3 ITGB4 ITGB5 ITGB6 ITGB7 ITGB8 KRT17 LAMA1 LAMA2 LAMA3 LAMA4 LAMA5 LAMB1 LAMB2 LAMB3 LAMB4 LAMC1 LAMC2 LAMC3 LCP1 LCP2 MMP1 MMP10 MMP11 MMP12 MMP13 MMP14 MMP15 MMP16 MMP17 MMP19 MMP2 MMP20 MMP21 MMP23B MMP24 MMP25 MMP26 MMP27 MMP28 MMP3 MMP7 MMP8 MMP9 NEFH NEFL NEFM PALLD RET TBCB TIMP1 TIMP2 TIMP3 TIMP4 TUBA1A TUBB TUBGCP3 TUBGCP4 TUBGCP5 VIM

Column: pone.0251272.s009.xlsx-Cells_RNA-seq-gene_name
Caption: per kilobase of exon per million mapped reads (FPKM) values were used for analyses (**S1 Appendix**)  (XLSX)  Click here for additional data file
Genes (194): ACTA2 ACTB ACTN4 ACTR10 ACTR2 ACTR3 ACTR3B ACTR5 ADAM10 ADAM11 ADAM12 ADAM15 ADAM17 ADAM18 ADAM19 ADAM2 ADAM20 ADAM21 ADAM22 ADAM23 ADAM28 ADAM29 ADAM30 ADAM33 ADAM7 ADAM8 ADAM9 ADAMTS1 ADAMTS10 ADAMTS12 ADAMTS13 ADAMTS14 ADAMTS15 ADAMTS16 ADAMTS17 ADAMTS18 ADAMTS19 ADAMTS2 ADAMTS20 ADAMTS3 ADAMTS4 ADAMTS5 ADAMTS6 ADAMTS7 ADAMTS8 ADAMTS9 CAPG CAPZA1 CDH1 CDH10 CDH11 CDH12 CDH13 CDH15 CDH16 CDH17 CDH18 CDH19 CDH2 CDH20 CDH22 CDH23 CDH24 CDH26 CDH3 CDH4 CDH5 CDH6 CDH7 CDH8 CDH9 CELSR1 CELSR2 CFL1 CFL2 CLSTN1 CLSTN2 COL10A1 COL11A1 COL11A2 COL12A1 COL1A1 COL1A2 COL2A1 COL4A1 COL4A6 COL5A1 COL5A2 COL5A3 COL6A1 COL6A2 COL6A3 COL8A1 COL8A2 COL9A1 COL9A2 COL9A3 CORO1A DBNL DCHS1 DCHS2 DES DSC1 DSC2 DSC3 DSG1 DSG2 DSG3 DSG4 ELN FAT2 FAT4 FBN1 FBN2 FBN3 FN1 FSCN1 GFAP ITGA10 ITGA11 ITGA2 ITGA2B ITGA3 ITGA4 ITGA5 ITGA6 ITGA7 ITGA8 ITGA9 ITGAD ITGAE ITGAL ITGAM ITGAV ITGAX ITGB1 ITGB2 ITGB3 ITGB4 ITGB5 ITGB6 ITGB7 ITGB8 KRT17 LAMA1 LAMA2 LAMA3 LAMA4 LAMB1 LAMB2 LAMB4 LAMC1 LAMC2 LAMC3 LCP1 LCP2 MMP1 MMP10 MMP11 MMP12 MMP13 MMP15 MMP16 MMP17 MMP19 MMP2 MMP20 MMP21 MMP23B MMP24 MMP25 MMP26 MMP27 MMP28 MMP3 MMP7 MMP8 MMP9 NEFH NEFL NEFM PALLD RET TBCB TIMP1 TIMP2 TIMP3 TIMP4 TUBA1A TUBB TUBGCP3 TUBGCP4 TUBGCP5 VIM
